Paper: PMC8553513
Source: Rummagene, which extracts columns of genes from supplementary tables. Genes are given as human symbols even where the study used another organism, and not in the table's order.

Column: 5067271.f1.docx-0-ABCA4
Caption: Supplementary eTable 1. Targeted next-generation sequencing panel consisted of 88 genes associated with retinitis pigmentosa. Supplementary eTable 2. Baseline clinical characteristics of 80 Korean patients with retinitis pigmentosa carrying variants in the detected causative genes. Supplement eTable 3. Causative genes and variants in 80 Korean patients with retinitis pigmentosa  Click here for additional data file
Genes (7): HGSNAT, LRAT, PDE6A, PRPF8, RP2, TTC8, WHRN

Column: 5067271.f1.docx-0-AIPL1
Genes (8): CDH23, DHDDS, IDH3B, MAK, PDE6B, PRPH2, RPE65, TTPA

Column: 5067271.f1.docx-0-ALMS1
Genes (8): CDHR1, EYS, IFT140, MFRP, PDE6C, RBP3, RPGR, TULP1

Column: 5067271.f1.docx-0-ARL6
Genes (8): CERKL, FAM161A, IFT172, MYO7A, PDE6G, RDH12, RPGRIP1, UNC119

Column: 5067271.f1.docx-0-ATF6
Genes (7): CLRN1, FLVCR1, IL1A, NPHP4, PDZD7, RGR, USH1G

Column: 5067271.f1.docx-0-BBS2
Genes (8): CNGA1, FSCN2, IL1B, NR2E3, PITPNM3, RHO, SAG, USH2A

Column: 5067271.f1.docx-0-BEST1
Genes (8): CNGB1, GUCA1A, IMPDH1, NRL, PROM1, RIMS1, SEMA4A, ZNF408

Column: 5067271.f1.docx-0-C2orf71
Genes (8): CNNM4, GUCA1B, IMPG2, OFD1, PRPF3, RLBP1, SNRNP200, ZNF513

Column: 5067271.f1.docx-0-CA4
Genes (7): CRB1, GUCY2D, KCNV2, PANK2, PRPF31, ROM1, SPATA7

Column: 5067271.f1.docx-0-CACNA1F
Genes (6): CRX, HARS1, KLHL7, PCDH15, RP1, TOPORS

Column: 5067271.f1.docx-1-Gene; 5067271.f1.docx-2-Causative_Gene_1
Genes (20): ABCA4, CDH23, CNGA1, CNGB1, CRB1, HGSNAT, IFT140, IMPDH1, IMPG2, MAK, NPHP4, PCDH15, PRPF31, PRPF8, PRPH2, RHO, RP2, RPGR, SNRNP200, USH1G
